Paper: PMC9205430
Gene lists read by software from the paper's tables and supplementary files (Rummagene). Names were converted to human gene symbols, whatever the organism studied; row order is not kept.

Column: fgene-13-833989.nxml--Bcells
Caption: NMIBC patients. These genes with the cells they represented comprised 368 unique “cell-DEG” pairs (**Table 2**)  List of biomarker genes representing the nine tumor-infiltrating candidate immune cellsCASP1CD74CXCL13DESENPP2FCER1AGDF15GIMAP7IGKV1-17SELENOPSPINK1SYNMTCF21TRIM22
Genes (14): CD74, COL3A1, CXCL13, DES, GIMAP7, HCLS1, MMP7, POSTN, RAC2, RARRES1, S100A8, SELENOP, SERPINE2, TRIM22

Column: fgene-13-833989.nxml--DC
Genes (89): ADTRP, AP1S2, APOL3, ATF3, ATP8B4, BMP5, CASP1, CCL18, CCL8, CD3G, CD4, CD74, CFH, CLIC4, CLIP3, COL1A1, COL3A1, COL5A2, COL8A1, CSF2RB, CSRP1, CXCL11, CXCL13, DEGS1, DES, DKK3, DOCK11, DSE, EDNRA, ENPP2, FBN1, FCER1A, FERMT2, FGD2, FGR, FILIP1L, FN1, FPR1, FSTL1, GEM, GIMAP7, GLT8D2, GMFG, GPX8, GUCY1A1, HCLS1, HLA-DQB2, HLA-E, IGFBP6, INPP5D, LAMA4, LITAF, LRIG1, LRRC32, MAF, MFNG, MMD, MMP7, MXRA5, NEK6, NUPR1, NXN, OLFML1, PDGFRB, PLSCR4, PLXDC2, PODN, POSTN, PRRX1, RAC2, S100A8, SELENOP, SERPINA3, SERPINB9, SERPINE2, SGCE, SP110, SULF1, SYNM, TCF21, TM4SF1, TMEM45A, TNC, TRIM22, TSPAN7, VCAN, XAF1, ZFP36, ZG16B

Column: fgene-13-833989.nxml--Endothelial
Genes (62): ADCY4, AP1S2, BGN, CD74, CLEC14A, CLIC4, CLIP3, COL18A1, COL1A1, COL3A1, COL4A1, COL4A2, COL5A2, COL8A1, CRTAC1, CYGB, DEGS1, DES, DKK3, EDNRA, ENPP2, FBLN1, FBN1, FERMT2, FILIP1L, FN1, FSTL1, GEM, GIMAP7, GLT8D2, GUCY1A1, HCLS1, ITGA1, LAMA4, LRRC32, MFNG, NEURL1B, NID1, NID2, NREP, OLFML1, OLFML2A, PCDH17, PDGFRB, PLAC9, PODN, POSTN, PRRX1, RBPMS2, RGS5, S100A8, S1PR3, SELENOP, SERPINE2, SGCE, SULF1, SYNM, TCF21, TM4SF1, TNC, TSPAN7, VCAN

Column: fgene-13-833989.nxml--Fibroblasts
Genes (89): AKAP12, ANXA10, AP1S2, BGN, BMP5, BTBD16, CCL11, CD74, CLIC4, CLIP3, COL18A1, COL1A1, COL3A1, COL4A1, COL4A2, COL5A2, COL8A1, CRTAC1, CTSE, CXCL13, CYGB, DEGS1, DES, DKK3, DOCK11, DSE, EDNRA, EFHD1, FABP6, FAM174B, FAM3B, FBLN1, FBN1, FCER1A, FERMT2, FILIP1L, FN1, FSTL1, GEM, GIMAP7, GLT8D2, GPX8, GUCY1A1, HCLS1, HOXB6, IGFBP6, IRAG1, ITGA1, LAMA4, LRIG1, LRRC32, MMD, MMP7, MXRA5, NEURL1B, NID1, NID2, NREP, NUPR1, OLFML1, OLFML2A, PDGFRB, PLAC9, PLN, PLSCR4, PODN, POSTN, PRRX1, RAC2, RBPMS2, RGS5, S100A8, S1PR3, SELENOP, SERPINA3, SERPINE2, SGCE, SMTN, SULF1, SYNM, TCF21, TEAD2, TM4SF1, TMEM45A, TNC, TPST1, TSPAN7, VCAN, VSIG2

Column: fgene-13-833989.nxml--Macrophages
Genes (59): AP1S2, BTBD16, C12orf75, CAT, CD74, CFH, CLIC4, CNN3, COL1A1, COL3A1, COL5A2, CPQ, CTSE, DEGS1, DES, DKK3, DOCK11, DSE, ELOVL5, ENPP2, FBLN1, FCER1A, FERMT2, FILIP1L, FSTL1, GIMAP7, GLT8D2, HCLS1, LITAF, LRIG1, MMD, MMP7, MXRA5, NUPR1, PLSCR4, PODN, POSTN, PRDX3, RARRES1, RGS5, RPL17, S1PR3, SELENOP, SERPINE2, SGCE, SH3BGRL, SLC9A9, STEAP1, SULF1, SYNM, TCF21, TM4SF1, TMED7, TMEM45A, TNC, TRIM22, TSPAN7, VCAN, WDR72

Column: fgene-13-833989.nxml--NK_cells
Genes (10): ANXA10, BTBD16, CLCA4, CRTAC1, ENTPD3, FABP4, FGFR3, RAB4A, TMPRSS4, TP63

Column: fgene-13-833989.nxml--T_cells_CD4
Genes (15): CASP1, CD74, CFH, COL1A1, COL3A1, GIMAP7, GMFG, MMP7, MXRA5, POSTN, RAC2, S100A8, TRIM22, VCAN, XAF1

Column: fgene-13-833989.nxml--T_cells_CD8
Genes (13): CASP1, CD74, CXCL13, DES, ENPP2, FCER1A, GDF15, GIMAP7, SELENOP, SPINK1, SYNM, TCF21, TRIM22

Column: DataSheet1.xlsx-S5-Unnamed_3
Caption: Click here for additional data file
Genes (1984): A2M, AASDHPPT, ABAT, ABCA8, ABCC4, ABCD3, ABI1, ABI3BP, ABR, ACACB, ACAP1, ACAP2, ACAT1, ACER2, ACKR1, ACOX1, ACOX2, ACP6, ACSBG1, ACSF2, ACSL4, ACTA2, ACTC1, ACTG2, ACTN1, ACTR2, ADA2, ADAM10, ADAM19, ADAM28, ADAM9, ADAMDEC1, ADAMTS1, ADAMTS4, ADAMTS5, ADAMTS8, ADAMTS9, ADAMTSL3, ADAP1, ADCY4, ADGRA2, ADGRF1, ADGRF5, ADGRG1, ADGRG6, ADGRL4, ADGRV1, ADH1A, ADH1B, ADH1C, ADH5, ADIRF, ADNP, ADTRP, AEBP1, AGL, AGR2, AGR3, AGRN, AHCY, AHNAK2, AIF1, AIM2, AKAP12, AKR1B10, AKR1C1, AKR1C2, AKR1C3, ALAS1, ALDH1A1, ALDH1A2, ALDH1A3, ALDH1B1, ALDH2, ALDH3B2, ALDH4A1, ALDH5A1, ALDOA, ALOX5, ALOX5AP, ALPL, AMIGO2, AMOT, AMPH, ANG, ANGPTL2, ANKRD36, ANKRD36B, ANKRD44, ANLN, ANO1, ANPEP, ANTXR2, ANXA1, ANXA10, ANXA3, ANXA4, ANXA5, ANXA6, AOAH, AOC3, AP1G2, AP1S2, AP2M1, AP3S1, AP5M1, APBB1IP, APBB2, APCDD1, APEH, APEX1, APOBEC3B, APOD, APOE, APOL1, APOL3, APOLD1, AQP1, AQP3, AQP9, AREG, ARFGEF1, ARHGAP15, ARHGAP25, ARHGAP29, ARHGAP32, ARHGAP45, ARHGAP9, ARID5B, ARL6IP1, ARMCX1, ARMCX3, ARPC2, ARPC3, ASCC2, ASF1A, ASS1, ATF3, ATP11C, ATP13A2, ATP1A2, ATP1B1, ATP5MC2, ATP5PB, ATP6AP2, ATP6V0E1, ATP8B1, ATP8B4, ATR, ATXN1, AUP1, AURKA, AUTS2, AXIN2, AXL, B2M, B3GALNT1, BAG2, BAMBI, BANF1, BANK1, BASP1, BCAP31, BCAS1, BCAS4, BCAT2, BCL11A, BCL11B, BCL2A1, BDKRB2, BEND7, BEX4, BGN, BHLHE40, BHMT, BIN1, BIN2, BIRC3, BLCAP, BLTP2, BLVRA, BMP2, BMP4, BMP5, BNC2, BNIPL, BOC, BPGM, BPTF, BRD4, BSG, BST2, BTBD1, BTBD16, BTK, BTN3A2, BUB3, BZW1, C11orf96, C12orf75, C14orf132, C16orf54, C1QA, C1QB, C1QBP, C1QC, C1QTNF1, C1R, C1S, C1orf162, C1orf54, C2, C2CD4B, C3, C3AR1, C3orf70, C4A, C6orf62, C7, CA2, CA9, CAB39L, CACYBP, CADM1, CALD1, CAMK1G, CAMK2N1, CAP2, CAPN1, CAPN15, CAPNS2, CAPRIN1, CAPZA2, CARD16, CASP1, CASP4, CASQ2, CAV1, CAV2, CAVIN1, CAVIN2, CAVIN3, CBLC, CBS, CCDC50, CCDC71L, CCDC80, CCL13, CCL18, CCL19, CCL2, CCL20, CCL22, CCL3L3, CCL5, CCL8, CCN1, CCN2, CCNB2, CCNC, CCND1, CCND2, CCNG1, CCNL2, CCR2, CCR7, CCSER1, CCSER2, CCT2, CCT3, CCT6A, CCT8, CD14, CD163, CD164, CD2, CD200, CD24, CD247, CD248, CD2AP, CD34, CD36, CD37, CD3D, CD3E, CD4, CD44, CD46, CD47, CD48, CD52, CD53, CD55, CD6, CD68, CD69, CD7, CD74, CD79A, CD79B, CD84, CD86, CD8A, CD9, CD93, CDC20, CDC42, CDC42EP5, CDC42SE2, CDC50B, CDC5L, CDH1, CDH11, CDH5, CDK12, CDT1, CEACAM5, CEACAM6, CEACAM7, CEBPA, CEBPB, CEBPD, CEL, CELF2, CELSR3, CEMIP, CENPU, CEP15, CEP350, CEP55, CERK, CES1, CETN2, CETN3, CFAP298, CFB, CFD, CFH, CFI, CGGBP1, CGNL1, CH25H, CHI3L1, CHMP2A, CHN1, CHP2, CHST11, CHST15, CIITA, CIPC, CKB, CKS2, CLCA2, CLCA4, CLDN1, CLDN10, CLDN11, CLDN5, CLDN7, CLEC2B, CLEC2D, CLEC3B, CLEC4A, CLEC7A, CLIC4, CLIC6, CLIP3, CLNS1A, CLPTM1, CNBP, CNDP2, CNGA1, CNIH1, CNIH4, CNN1, CNN3, CNPY2, CNRIP1, CNTN3, COL12A1, COL14A1, COL15A1, COL16A1, COL17A1, COL18A1, COL1A1, COL1A2, COL21A1, COL3A1, COL4A1, COL4A2, COL5A1, COL5A2, COL6A1, COL6A2, COL6A3, COL8A1, COLEC12, COMMD6, COMT, COPA, COPS5, CORO1A, COX11, COX5A, COX6A1, COX6B1, COX7A1, COX7B, COXFA4L2, COXFA4L3, CP, CPA3, CPE, CPED1, CPNE3, CPNE8, CPQ, CPVL, CPXM2, CRABP2, CREG1, CRH, CRIM1, CRISPLD2, CROT, CRTAC1, CRYAB, CRYZ, CSE1L, CSF1R, CSF2RA, CSF2RB, CSF3R, CSGALNACT1, CSPG4, CSRP1, CSTA, CSTB, CTAGE1, CTHRC1, CTLA4, CTSC, CTSD, CTSE, CTSG, CTSK, CTSL, CTSO, CX3CL1, CX3CR1, CXADR, CXCL1, CXCL10, CXCL11, CXCL12, CXCL13, CXCL14, CXCL17, CXCL2, CXCL6, CXCL8, CXCL9, CXCR4, CYB5A, CYB5R1, CYBA, CYBB, CYBRD1, CYC1, CYCS, CYGB, CYP1A2, CYP1B1, CYP27A1, CYP2B6, CYP2J2, CYP4B1, CYP4F12, CYP4F22, CYP4F8, CYTH4, CYTIP, CYTL1, DAB2, DACT1, DACT3, DAPL1, DBI, DCBLD2, DCN, DCPH1, DDAH1, DDOST, DDR2, DDX39A, DDX3X, DDX60, DECR1, DEFB1, DEGS1, DENND2A, DENR, DES, DHCR24, DHRS2, DHRS9, DICER1, DIXDC1, DKK1, DKK3, DLD, DLG5, DMD, DNAH3, DNAJC10, DNM1L, DNM2, DOCK10, DOCK11, DOCK2, DOK5, DPT, DPYD, DPYSL2, DPYSL3, DSE, DSG2, DSP, DSTN, DUOX2, DUOXA2, DUSP1, DUSP5, DYNLT3, E2F8, EBF1, ECHDC1, ECM2, ECRG4, ECSCR, EDIL3, EDNRA, EEF1A2, EFEMP1, EFHD1, EFR3A, EGFL6, EGFR, EGR1, EGR2, EGR3, EHF, EIF1B, EIF2AK1, EIF2S3, EIF3A, EIF3M, EIF4E3, EIF4G1, EIF6, ELF1, ELK3, ELMO1, ELMO3, ELOVL5, ELOVL6, ELOVL7, EMCN, EMILIN1, EMP1, EMP2, EMP3, ENO1, ENPP2, EOMES, EPB41L3, EPCAM, EPDR1, EPHA3, EPHB6, EPN3, EPOR, EPS8L3, EPSTI1, ERBB2, ERBB3, ERBIN, ERGIC2, ERGIC3, ERH, ERP27, ESM1, ESRP1, ESRP2, ETFA, ETV4, EVA1C, EVI2A, EVI2B, EVPL, EYA2, EZR, F11R, F13A1, F3, FABP4, FABP5, FABP6, FAIM, FAM107A, FAM162A, FAM162B, FAM3B, FAM3C, FAM43A, FANCL, FASN, FAT1, FBL, FBLN1, FBLN2, FBLN5, FBN1, FBN2, FBP1, FBXL5, FBXO21, FCER1A, FCER1G, FCGBP, FCGR1A, FCGR2A, FCGR3A, FCGR3B, FCMR, FCN1, FCRLB, FDFT1, FERMT2, FEZ1, FGD2, FGF7, FGF9, FGFR1, FGFR3, FGL2, FGR, FHL1, FILIP1L, FKBP3, FKBP5, FLNA, FLNC, FLRT2, FLRT3, FMNL2, FMR1, FN1, FNBP1, FNBP1L, FOS, FOSB, FOXF1, FOXJ1, FPR3, FRMD6, FRZB, FSTL1, FXYD3, FXYD6, FYB1, FYN, FZD10, FZD5, FZD7, G0S2, G3BP2, GALNT1, GALNT11, GALNT3, GALNT7, GAREM1, GAS1, GAS6, GASK1B, GATA3, GATA5, GATAD1, GATM, GBP1, GBP4, GBP5, GC, GCA, GCH1, GCLC, GCNT4, GDE1, GDF15, GDI2, GEM, GET1, GFPT2, GFRA1, GHR, GIMAP2, GIMAP4, GIMAP5, GIMAP6, GIMAP7, GIMAP8, GJA1, GJB2, GJC1, GKN1, GLDC, GLIPR1, GLIPR2, GLRX, GLT8D2, GLUD2, GLUL, GMFG, GMNN, GMPR2, GNB2, GNB4, GNG10, GNG11, GNG7, GNL3, GNLY, GOLPH3, GPAT3, GPI, GPM6B, GPNMB, GPR15, GPR15LG, GPR160, GPR171, GPR183, GPR34, GPR65, GPR87, GPX1, GPX2, GPX3, GPX8, GREM1, GRHL1, GRN, GRSF1, GSDME, GSN, GSPT2, GSTM1, GSTM2, GSTM3, GSTM5, GTF2H5, GUCY1A1, GUCY1B1, GULP1, GUSB, GYPC, GZMA, GZMB, GZMH, GZMK, H2BC17, H3C2, H4C13, HACD1, HACD3, HAT1, HAVCR2, HBA2, HBB, HBEGF, HCLS1, HCST, HDC, HEBP1, HEBP2, HEG1, HEPH, HERC5, HERC6, HFE, HIBCH, HIGD1A, HILPDA, HLA-A, HLA-B, HLA-C, HLA-DMA, HLA-DMB, HLA-DOA, HLA-DPA1, HLA-DPB1, HLA-DQA1, HLA-DQA2, HLA-DQB1, HLA-DQB2, HLA-DRA, HLA-DRB1, HLA-DRB3, HLA-DRB4, HLA-DRB5, HLA-E, HLA-F, HLA-G, HLTF, HMG20B, HMGB2, HMGCS2, HNMT, HNRNPA2B1, HNRNPAB, HNRNPF, HNRNPR, HOXA1, HOXA13, HOXB2, HOXB3, HOXB5, HOXB8, HOXB9, HPGD, HS3ST1, HSBP1, HSD17B11, HSD17B2, HSD17B4, HSD17B6, HSP90AB1, HSPA4, HSPA8, HSPA9, HSPB1, HSPB6, HSPB8, HTATSF1, HTN3, HTRA1, ICAM1, ICOS, ID1, ID2, ID3, IDH1, IDO1, IER3, IER5, IFFO1, IFI16, IFI27, IFI27L2, IFI30, IFI44, IFI44L, IFI6, IFIH1, IFIT1, IFIT2, IFIT3, IFITM1, IFITM2, IFITM3, IFNGR1, IFT140, IFT25, IGDCC4, IGF2, IGFBP2, IGFBP3, IGFBP5, IGFBP6, IGFBP7, IGH, IGK, IGLL1, IGSF6, IKZF1, IL10RA, IL13RA2, IL1A, IL1B, IL1RN, IL2RB, IL2RG, IL32, IL33, IL3RA, IL6, IL6ST, IL7R, ILF2, IMP4, IMPDH2, INA, INAVA, INMT, INSIG1, IQGAP2, IQGAP3, IRAG1, IRAK3, IRF1, IRF3, IRF4, IRF6, IRF8, IRX3, ISG15, ISG20, ISL1, ISLR, ISOC1, ITGA1, ITGA4, ITGA5, ITGA6, ITGA8, ITGA9, ITGAL, ITGAX, ITGB2, ITGB4, ITGB6, ITGB8, ITIH5, ITK, ITM2A, ITM2C, IVL, JAM2, JAM3, JAML, JAZF1, JCHAIN, JPT1, JSRP1, JUN, JUP, KANK2, KCNJ15, KCNMB1, KCNV1, KCTD12, KDELR1, KDELR2, KDM3A, KDM5D, KIF20A, KIT, KITLG, KLF2, KLF4, KLF5, KLF9, KLHL5, KLHL9, KLRB1, KPNA2, KRAS, KRT13, KRT15, KRT16, KRT17, KRT18, KRT19, KRT20, KRT23, KRT5, KRT6A, KRT7, KRT8, KYNU, LAD1, LAIR1, LAMA4, LAMB2, LAMC3, LAMP3, LAPTM5, LBH, LCN2, LCP1, LCP2, LDB2, LDLR, LEF1, LEPR, LGALS1, LGALS3, LGALS3BP, LGALS4, LHFPL6, LIF, LIFR, LILRA5, LILRB4, LIMS2, LIPA, LIPG, LITAF, LLPH, LMBRD1, LMCD1, LMO3, LMOD1, LPAR1, LPAR6, LPGAT1, LPXN, LRCH2, LRIG1, LRPPRC, LRRC32, LRRFIP1, LRRN4CL, LSM3, LSM5, LSM7, LSR, LST1, LTB, LTBP3, LTBP4, LUM, LXN, LY6D, LY86, LY96, LYL1, LYPD3, LYPLA1, LYSET, LYSMD2, LYZ, MAF, MAFA, MAFB, MAFF, MAGEA12, MAGEA3, MAGEA6, MALL, MAMDC2, MAN1C1, MAOA, MAOB, MAP1A, MAP1B, MAP3K20, MAP3K8, MAP4K1, MAP4K3, MAP7, MAPK13, MAPRE2, MARCKS, MATN2, MBD2, MBNL1, MBP, MCAM, MCCC1, MCL1, MCM3, MCM3AP, MCTP1, MCUB, MCUR1, MDH2, MDK, MDM2, ME2, MECOM, MED21, MEF2C, MEFV, MEST, MEX3C, MFAP3L, MFAP4, MFAP5, MFGE8, MFNG, MGAT4B, MGP, MICB, MICU2, MIF, MMD, MME, MMP1, MMP10, MMP12, MMP2, MMP23B, MMP3, MMP7, MMP9, MNDA, MOXD1, MPEG1, MPZL2, MRC1, MREG, MRGPRF, MROH2A, MRPL15, MRPL3, MRPL33, MRPL34, MRPL9, MRPS12, MS4A1, MS4A4A, MS4A6A, MS4A7, MSMB, MSMO1, MSN, MSR1, MSRB3, MT1A, MT1E, MT1G, MT1H, MT1X, MT2A, MTCL1, MTFP1, MTHFD2, MUC1, MUC4, MX1, MXRA5, MXRA7, MYADM, MYCL, MYH11, MYL9, MYLIP, MYLK, MYO1G, MYO5A, MYOCD, MYOM1, MZB1, MZT2A, NAA50, NABP1, NADSYN1, NAMPT, NARF, NAV2, NBEA, NBEAL2, NCAM1, NCEH1, NCF2, NCKAP1L, NCOA7, NCOR2, NDC1, NDC80, NDFIP1, NDN, NDNF, NDUFA13, NDUFA5, NDUFB7, NDUFC2, NDUFS2, NDUFS5, NDUFV1, NEDD9, NEK7, NELFCD, NES, NET1, NETO2, NEURL1B, NEXN, NFIA, NFIB, NFIL3, NFIX, NFKBIZ, NFS1, NIBAN1, NICOL1, NID1, NID2, NINJ2, NIPAL1, NIT2, NKAIN2, NKG7, NLRC5, NLRP2, NME1, NME7, NNMT, NOTCH3, NPL, NQO1, NR2F1, NR2F6, NR4A2, NR4A3, NREP, NRG1, NRIP1, NRP1, NSFL1C, NSG1, NT5C2, NT5DC2, NUDT4, NUPR1, NUSAP1, OAS2, OAS3, OAT, OGN, OLA1, OLFM1, OLFM4, OLFML1, OLFML2A, OLFML3, OLR1, OPHN1, OSBPL10, OSBPL2, OSMR, OSR2, OSTC, OXR1, P2RX1, P2RY14, PABPC4, PAICS, PALLD, PALM2AKAP2, PAM, PAMR1, PAPPA, PAPSS2, PAQR5, PARM1, PARP9, PARVG, PAX8, PCBD1, PCBP2, PCDH18, PCDH7, PCMTD2, PCNA, PCOLCE2, PCP4, PCYOX1, PDCD10, PDE10A, PDE4B, PDE4D, PDE5A, PDGFC, PDGFD, PDGFRA, PDGFRB, PDIA3, PDK4, PDLIM3, PDPN, PDZK1IP1, PDZRN3, PEBP1, PECAM1, PEG3, PELI2, PER2, PERP, PFDN2, PFDN4, PFKFB4, PGD, PGGHG, PGK1, PGM5, PHGR1, PHLDA1, PHLDA2, PI16, PI3, PI4K2B, PID1, PIGR, PIK3AP1, PIM2, PIP4K2A, PIR, PKDCC, PKIG, PKM, PKP1, PLA2G2A, PLA2G2F, PLA2G4A, PLA2G4C, PLA2G7, PLAAT3, PLAAT4, PLAC8, PLAC9, PLAGL1, PLAT, PLAU, PLBD1, PLEK, PLEKHA4, PLEKHF2, PLEKHO1, PLEKHS1, PLN, PLPP2, PLPP3, PLPPR4, PLS3, PLSCR4, PLXDC2, PLXNA1, PLXNB1, PLXNB2, PM20D1, PMAIP1, PMEPA1, PMP22, PNCK, PNMA1, PNO1, PNPLA7, PODN, PODXL, PODXL2, POF1B, POGK, POLR1G, POLR2J, POSTN, POU2AF1, POU4F2, PPARG, PPDPF, PPFIBP2, PPIB, PPIF, PPP1CA, PPP1R14A, PPP1R14B, PPP1R18, PPP1R2, PPP1R3C, PPP1R7, PPP2R2B, PPP2R5E, PQBP1, PRAC1, PRCC, PRDM1, PRDM8, PRDX2, PRDX3, PRDX4, PRICKLE1, PRICKLE2, PRKAR1A, PRKAR2B, PRKCB, PRKCD, PRKCZ, PRKRA, PRMT1, PRNP, PROM1, PROM2, PROS1, PRRT2, PRUNE2, PSCA, PSEN1, PSMA2, PSMA3, PSMA4, PSMB8, PSMB9, PSMC3, PSMC6, PSMD3, PSMD8, PSMF1, PTCH1, PTCH2, PTCHD1, PTGDS, PTGER4, PTGIS, PTGR1, PTGS1, PTGS2, PTH1R, PTK2, PTK6, PTN, PTPRB, PTPRC, PTPRCAP, PTPRF, PTPRG, PTPRO, PTPRR, PTX3, PVALB, PXDN, PYGL, QARS1, QPRT, RAB11FIP1, RAB11FIP2, RAB25, RAB2A, RAB31, RAB3IL1, RAB4A, RAB7B, RAB8B, RAB9A, RABGAP1L, RAC2, RAD21, RAD51D, RADX, RALBP1, RAMP1, RAN, RANBP1, RANBP9, RAP1GAP, RAPGEFL1, RARRES1, RARRES2, RASAL3, RASD1, RASGRP1, RASL12, RASSF2, RB1CC1, RBM12, RBM3, RBM47, RBM7, RBP1, RBPMS2, RCAN1, RCAN2, RCN2, RCSD1, RDX, RECK, REEP1, RERG, RERGL, RFC5, RFLNB, RFTN1, RGCC, RGL1, RGS1, RGS10, RGS11, RGS17, RGS2, RGS5, RHEX, RHOBTB3, RHOJ, RIPOR2, RNASE1, RNASE4, RNASE6, RND3, RNF11, RNF128, RNF144B, RNF145, RNF150, RNF213, RNF6, RNPEP, ROBO1, ROR2, RORA, RPL13, RPL21, RPL26, RPL29, RPL39L, RPL8, RPS4Y1, RPS5, RPS9, RRAS, RSAD2, RSL1D1, RSU1, RTCA, RUNX2, RUNX3, S100A10, S100A11, S100A12, S100A14, S100A2, S100A4, S100A7, S100A8, S100A9, S100B, S100P, S1PR3, SAA1, SAA2, SACK1D, SAMD4A, SAMD9, SAMD9L, SAMHD1, SAMSN1, SAR1B, SASH3, SBK1, SBSPON, SC5D, SCAMP5, SCAP, SCARA5, SCARB2, SCD, SCD5, SCG5, SCP2, SCPEP1, SCUBE2, SDC1, SDC4, SDCBP, SDHB, SEC62, SELE, SELENOF, SELENOM, SELENOP, SELL, SELPLG, SEMA3B, SEMA3C, SEMA6A, SEPTIN10, SEPTIN7, SERINC1, SERINC3, SERPINA1, SERPINA3, SERPINB13, SERPINB2, SERPINB3, SERPINB4, SERPINB5, SERPINB9, SERPINE2, SERPINF1, SERPING1, SETBP1, SFRP1, SFRP2, SFRP4, SGCA, SGCE, SGK1, SGK2, SGMS2, SH2B3, SH3BGRL, SH3GL2, SH3GL3, SH3GLB2, SH3KBP1, SH3YL1, SHISA6, SHISAL1, SIGLEC10, SIRPA, SKP2, SLA, SLAMF6, SLAMF7, SLAMF8, SLBP, SLC14A1, SLC15A3, SLC16A7, SLC20A1, SLC25A1, SLC25A16, SLC2A1, SLC2A10, SLC2A3, SLC30A2, SLC30A5, SLC38A1, SLC38A2, SLC39A6, SLC40A1, SLC41A2, SLC4A4, SLC66A3, SLC6A8, SLC75A1, SLC7A7, SLC9A9, SLC9D1, SLCO2A1, SLCO2B1, SLFN11, SLIT2, SLITRK6, SLPI, SMAP2, SMC1A, SMC4, SMCO4, SMOC2, SMTN, SMYD2, SNAI2, SNAP23, SNCG, SNRPD1, SNRPD2, SNX10, SNX2, SOBP, SOCS2, SOCS3, SOD1, SOD2, SORBS1, SORBS2, SORD, SORL1, SOWAHC, SOX15, SOX18, SOX4, SOX7, SOX9, SP110, SP4, SPARC, SPARCL1, SPATA13, SPEG, SPINK1, SPINT1, SPINT2, SPN, SPOCD1, SPOCK1, SPOCK2, SPON1, SPP1, SPRR1A, SPRR3, SPRY1, SPTSSB, SQOR, SRGN, SRI, SRP9, SRPK1, SRPX, SRPX2, SRSF1, SRSF10, SRSF3, SSB, SSBP1, SSC5D, SSH3, SST, ST3GAL4, ST3GAL5, ST6GAL1, STAB1, STAT1, STAT4, STC1, STEAP1, STEAP4, STING1, STIP1, STK17B, STN1, STOM, STON1, STXBP2, SUB1, SULF1, SULF2, SUN1, SVEP1, SWAP70, SYNCRIP, SYNE3, SYNE4, SYNM, SYNPO2, SYPL1, SYT11, TACC1, TACSTD2, TAF6L, TAF9B, TAGLN, TAP1, TAP2, TARP, TBC1D10C, TBL1XR1, TBX2, TBX3, TBXAS1, TCEAL2, TCEAL9, TCERG1, TCF21, TCF4, TCIM, TCN1, TCTN2, TDP2, TEAD2, TENT5B, TENT5C, TESC, TFAP2A, TFB2M, TFF1, TFF3, TFPI, TFPI2, TGFB1I1, TGFB3, TGFBI, TGFBR2, TGM2, TH, THBS1, THBS2, THEM6, THEMIS2, THOC7, THSD7A, THY1, TIMM13, TIMP1, TIMP2, TIPE1, TIPE3, TJP2, TKT, TLE4, TLE5, TM4SF1, TM4SF18, TM9SF2, TM9SF3, TMC7, TMCC3, TMCO1, TMED10, TMED3, TMED5, TMED7, TMEM106B, TMEM119, TMEM123, TMEM14A, TMEM14B, TMEM150C, TMEM154, TMEM158, TMEM176A, TMEM176B, TMEM200A, TMEM204, TMEM230, TMEM259, TMEM263, TMEM273, TMEM45A, TMEM45B, TMEM47, TMEM50B, TMEM60, TMEM74B, TMEM97, TMEM98, TMOD1, TMPRSS2, TMPRSS4, TMX4, TNC, TNF, TNFAIP2, TNFAIP3, TNFAIP6, TNFRSF17, TNFRSF1B, TNFSF10, TNFSF13B, TNNI2, TNNT1, TNS1, TOB1, TOMM20, TOP2A, TOP2B, TOX2, TOX3, TP63, TPD52, TPM1, TPM2, TPMT, TPR, TPRKB, TPSAB1, TPX2, TRAF3IP3, TRAK1, TRIB1, TRIM22, TRIM28, TRIM29, TRIM31, TRNP1, TRPA1, TSC22D1, TSC22D2, TSC22D3, TSHZ3, TSPAN1, TSPAN13, TSPAN18, TSPAN2, TSPAN33, TSPAN4, TSPAN6, TSPAN7, TSPAN8, TSPYL1, TST, TTK, TUBA1A, TUBB, TUBB2A, TUBB3, TUBB4B, TUBB6, TUBG1, TUG1, TUSC3, TWF1, TWSG1, TXN, TXNRD1, TYMP, TYMS, TYROBP, UBA2, UBA3, UBD, UBE2C, UBE2E2, UBE2E3, UBE2G1, UBE2L6, UBE2M, UBE2Q2, UBE2S, UBQLN2, UBXN4, UCHL1, UCHL3, UCKL1, UFC1, UGT1A1, UGT2B17, UPK1A, UPK1B, UPK2, UPK3A, UPK3B, UQCRB, UQCRC1, UQCRH, URI1, VAMP8, VASN, VAV3, VBP1, VCAM1, VCAN, VDAC1, VEGFA, VEZF1, VGLL1, VIM, VNN2, VSIG4, VTCN1, VWF, WARS1, WAS, WDR72, WEE1, WFDC1, WIPF1, WLS, WNT5A, WSB2, WWP1, WWTR1, XAF1, XBP1, XPO1, XYLT1, YWHAE, YWHAZ, YY1, ZBTB16, ZC3H15, ZCCHC24, ZDHHC14, ZEB1, ZEB2, ZFHX3, ZFP36, ZFPM2, ZMYND8, ZNF12, ZNF207, ZNF236, ZNF292, ZNF440, ZNF486, ZNF521, ZNF528, ZNF626, ZNF706, ZNF737, ZNF750, ZNF835, ZNF91

Column: DataSheet1.xlsx-S7-Unnamed_3
Caption: Click here for additional data file
Genes (932): A2M, ABCA8, ABI3BP, ACAA2, ACAP1, ACAT1, ACKR1, ACOX2, ACP5, ACTA2, ACTC1, ACTG2, ACTN1, ADAM19, ADAMDEC1, ADAMTS1, ADAMTS9, ADCY4, ADGRA2, ADGRE5, ADGRF5, ADH1A, ADH1B, ADH1C, ADIRF, ADTRP, AEBP1, AHNAK2, AIF1, AIM2, AKAP12, AKNA, AKR1B1, ALDH1A1, ALDH1A3, ALDH2, ALOX5AP, ANGPTL2, ANKRD44, ANPEP, ANTXR1, ANTXR2, ANXA1, ANXA10, ANXA3, ANXA5, ANXA6, AOAH, AP1S2, APBB1IP, APCDD1, APLNR, APOD, APOE, APOL3, AQP1, ARHGAP15, ARHGAP25, ARHGAP9, ATF3, ATP8B4, ATXN1, AXL, B2M, BAG2, BGN, BHMT, BIN1, BIN2, BIRC3, BMP4, BMP5, BTBD16, BTK, BTN3A2, BTN3A3, C11orf96, C12orf75, C14orf132, C1QA, C1QB, C1QC, C1R, C1S, C1orf162, C2, C3, C3AR1, C7, CA9, CALD1, CASP1, CAT, CAV1, CAV2, CAVIN1, CAVIN2, CAVIN3, CCDC3, CCDC80, CCL11, CCL13, CCL18, CCL19, CCL2, CCL20, CCL22, CCL3, CCL3L3, CCL5, CCL8, CCN1, CCN2, CCND2, CCR2, CD14, CD163, CD2, CD209, CD247, CD248, CD27, CD300A, CD34, CD36, CD37, CD38, CD3D, CD3E, CD3G, CD4, CD44, CD46, CD48, CD52, CD53, CD6, CD68, CD69, CD7, CD74, CD79A, CD79B, CD83, CD84, CD86, CD8A, CD93, CDH11, CDH5, CEBPB, CELF2, CEMIP, CERK, CFB, CFD, CFH, CFI, CGNL1, CH25H, CHI3L1, CHN1, CHST15, CLCA2, CLCA4, CLDN5, CLEC14A, CLIC4, CLIP3, CLMP, CMKLR1, CNN1, CNN3, CNRIP1, COL12A1, COL14A1, COL15A1, COL16A1, COL18A1, COL1A1, COL1A2, COL3A1, COL4A1, COL4A2, COL5A1, COL5A2, COL6A1, COL6A2, COL6A3, COL8A1, COLEC12, CORO1A, COTL1, COX7A1, COXFA4L3, CP, CPA3, CPE, CPED1, CPQ, CPVL, CPXM1, CPXM2, CRIP1, CRISPLD2, CRTAC1, CRYAB, CSF1R, CSF2RB, CSGALNACT1, CSRP1, CST1, CST7, CTHRC1, CTLA4, CTSB, CTSC, CTSE, CTSG, CTSK, CTSL, CX3CL1, CXCL1, CXCL10, CXCL11, CXCL12, CXCL13, CXCL14, CXCL16, CXCL17, CXCL2, CXCL6, CXCL8, CXCL9, CXCR4, CYBB, CYBRD1, CYGB, CYP1B1, CYP2J2, CYP4F8, CYTH4, CYTIP, CYYR1, DAB2, DACT3, DCN, DDAH1, DDR2, DDX60, DEGS1, DENND2A, DES, DHRS2, DKK3, DOCK10, DOCK11, DOCK2, DPT, DPYD, DPYSL2, DPYSL3, DRAM1, DSE, DUOX2, DUOXA2, DUSP1, DUSP5, EBF1, ECRG4, EDNRA, EEF1A2, EFEMP1, EFEMP2, EFHD1, EGR1, EGR2, EIF3M, ELOVL5, EMCN, EMILIN1, EMP1, EMP3, ENG, ENPP2, ENTPD1, ENTPD3, EOMES, EPB41L2, EPB41L3, EPDR1, EPHA3, EPSTI1, EVA1C, EVI2A, EVI2B, F13A1, F3, FABP4, FABP5, FABP6, FAM107A, FAM162B, FAM174B, FAM20C, FAM3B, FAM43A, FAP, FBLN1, FBLN2, FBLN5, FBN1, FCER1A, FCER1G, FCGBP, FCGR2A, FCMR, FCN1, FERMT2, FERMT3, FEZ1, FGD2, FGFR3, FGL2, FGR, FHL1, FILIP1L, FLNA, FLNC, FMNL2, FMOD, FN1, FNBP1, FOLR2, FOSB, FOXF1, FPR1, FPR3, FRZB, FSTL1, FXYD3, FXYD6, FYB1, FYN, GAS1, GAS6, GASK1B, GATM, GBP1, GBP4, GBP5, GDF15, GEM, GHR, GIMAP1, GIMAP4, GIMAP6, GIMAP7, GIMAP8, GJA1, GLIPR1, GLIPR2, GLRX, GLT8D2, GMFG, GNG10, GNG11, GPNMB, GPR15LG, GPR183, GPR34, GPR65, GPX2, GPX3, GPX8, GREM1, GSN, GUCY1A1, GULP1, GYPC, GZMA, GZMB, GZMH, GZMK, HAVCR2, HBA2, HBB, HBEGF, HCK, HCLS1, HCST, HDC, HEG1, HEPH, HERC5, HERC6, HERPUD1, HFE, HLA-A, HLA-B, HLA-C, HLA-DMA, HLA-DMB, HLA-DOA, HLA-DPA1, HLA-DPB1, HLA-DQA1, HLA-DQB1, HLA-DQB2, HLA-DRA, HLA-DRB1, HLA-DRB3, HLA-DRB4, HLA-DRB5, HLA-E, HLA-F, HLA-G, HMGCS2, HOXB6, HPGD, HSD17B6, HSPA1A, HSPB6, HSPB8, HTRA1, ICAM1, IDO1, IER3, IFFO1, IFI16, IFI27, IFI30, IFI44, IFI44L, IFI6, IFIT1, IFIT2, IFIT3, IFITM1, IFITM2, IFITM3, IGDCC4, IGFBP3, IGFBP5, IGFBP6, IGFBP7, IGLL1, IGSF6, IKZF1, IL10RA, IL1B, IL1R1, IL2RB, IL2RG, IL32, IL33, IL6, IL6ST, IL7R, INA, INMT, INPP5D, IQGAP2, IRAG1, IRAK3, IRF1, IRF4, IRF8, ISG20, ISLR, ITGA1, ITGA4, ITGA5, ITGA8, ITGAL, ITGAM, ITGAX, ITGB2, ITK, ITLN1, ITM2A, ITPR1, JAM2, JAM3, JAML, JAZF1, JCHAIN, JUN, KANK2, KCNMB1, KCTD12, KLF2, KLF9, KLHL5, KLRB1, KRT13, KRT20, KRT5, KRT7, LAMA2, LAMA4, LAMC3, LAMP2, LAMP3, LAP3, LAPTM5, LAX1, LBH, LCN2, LCP1, LCP2, LDB2, LEF1, LGALS1, LHFPL6, LIFR, LIPA, LITAF, LMCD1, LMOD1, LPAR1, LPXN, LRIG1, LRRC32, LST1, LTB, LTBP4, LUM, LXN, LY86, LY96, LYPLA1, LYZ, MAF, MAFB, MALL, MAMDC2, MAP1B, MAP3K20, MAP4K1, MATN2, MCOLN2, MCTP1, MCUB, MEF2C, MFAP4, MFAP5, MFGE8, MFNG, MFSD1, MGP, MMD, MMP1, MMP12, MMP2, MMP7, MMP9, MNDA, MOXD1, MPEG1, MPP1, MRC1, MRGPRF, MS4A1, MS4A6A, MS4A7, MSMB, MSN, MSRB3, MT1A, MT1E, MT1X, MT2A, MX1, MXRA5, MXRA7, MYADM, MYH11, MYL9, MYLK, MYO1F, MYO1G, MYO5A, MZB1, NBEA, NCF2, NCF4, NCKAP1L, NCOA7, NCOR2, NDNF, NEK6, NES, NEURL1B, NEXN, NFIA, NFIB, NIBAN1, NID1, NID2, NKG7, NLRC5, NNMT, NR2F1, NREP, NRP1, NUCB2, NUPR1, NXN, OAS2, OAT, OLFM1, OLFM4, OLFML1, OLFML2A, OLFML3, OSBPL10, OSMR, OSTC, P2RY13, PALLD, PALM2AKAP2, PAM, PAMR1, PAPSS2, PARM1, PARP9, PARVG, PCDH17, PCDH18, PCDH7, PCOLCE, PCP4, PDE4B, PDGFC, PDGFD, PDGFRA, PDGFRB, PDK4, PDLIM3, PDPN, PECAM1, PERP, PGM5, PHGR1, PHLDA1, PI3, PID1, PIGR, PIK3AP1, PIK3CD, PIK3CG, PIM2, PIP4K2A, PLA2G2F, PLA2G4C, PLA2G7, PLAAT3, PLAAT4, PLAC8, PLAC9, PLAGL1, PLAT, PLAU, PLAUR, PLCL2, PLEK, PLEKHO1, PLN, PLPP3, PLPPR4, PLS3, PLSCR4, PLVAP, PLXDC2, PMEPA1, PMP22, PODN, PODXL, POSTN, POU2AF1, PPARG, PPP1R14A, PPP1R16B, PPP1R18, PRAC1, PRDM1, PRDX3, PRICKLE1, PRICKLE2, PRKAR1A, PRKCB, PROM1, PROS1, PRRX1, PRUNE2, PSMB8, PSMB9, PTGDS, PTGIS, PTGS1, PTGS2, PTPRC, PTPRCAP, PXDN, RAB31, RAB4A, RAC2, RADX, RAMP3, RARRES1, RARRES2, RASAL3, RASD1, RASGRP1, RASL12, RASSF2, RASSF4, RBP1, RBPMS2, RCAN1, RCAN2, RCSD1, RDX, RFTN1, RGCC, RGL1, RGS1, RGS10, RGS2, RGS5, RHOJ, RIPOR2, RNASE1, RNASE4, RNASE6, RND3, RNF128, RNF130, RNF144B, RNF145, RPL17, RPL21, RRAS, RUNX3, S100A10, S100A2, S100A8, S100A9, S1PR3, SAA1, SAA2, SAMD9, SAMD9L, SAMSN1, SASH3, SAT1, SCARA5, SCPEP1, SDC2, SDCBP, SELENOM, SELENOP, SELL, SERPINA1, SERPINA3, SERPINB1, SERPINB3, SERPINB4, SERPINB5, SERPINB9, SERPINE2, SERPINF1, SERPING1, SETBP1, SFRP1, SFRP2, SGCE, SGK1, SH2B3, SH3BGRL, SH3KBP1, SHANK3, SHTN1, SIRPA, SLA, SLAMF6, SLAMF8, SLC15A3, SLC2A1, SLC2A3, SLC39A6, SLC40A1, SLC6A8, SLC7A7, SLC9A9, SLCO2A1, SLCO2B1, SLCO3A1, SLFN11, SLIT2, SLITRK6, SLPI, SMOC2, SMTN, SNX2, SOBP, SOCS3, SOD2, SORBS1, SORBS2, SOX18, SP110, SPARC, SPARCL1, SPI1, SPINK1, SPOCK2, SPON1, SPON2, SPP1, SPRY1, SRGN, SRPX, ST6GAL1, STAB1, STAT1, STAT4, STC1, STEAP1, STING1, STK17B, STOM, STON1, STX2, SULF1, SULF2, SVEP1, SYNM, SYNPO2, SYT11, TAGLN, TAP1, TAP2, TBC1D10C, TBXAS1, TCF21, TCF4, TCIM, TEAD2, TENT5C, TFPI, TGFB1I1, TGFB3, TGFBI, TGFBR2, TGM2, THBS1, THBS2, THY1, TIMP1, TIMP2, TM4SF1, TM4SF18, TMED10, TMED7, TMEM119, TMEM158, TMEM176A, TMEM176B, TMEM45A, TMPRSS4, TMTC1, TNC, TNF, TNFAIP3, TNFRSF1B, TNFSF10, TNFSF13B, TNS1, TOX2, TOX3, TP63, TPM1, TPM2, TPSAB1, TPST1, TRAF3IP3, TRIM22, TRIM6, TRPA1, TRPV2, TSC22D1, TSC22D3, TSHZ3, TSNAX, TSPAN1, TSPAN13, TSPAN4, TSPAN7, TUBA1A, TUBB6, TWSG1, TYMP, TYROBP, UBD, UBE2L6, UPK1B, UPK2, VASN, VCAM1, VCAN, VIM, VNN2, VSIG2, VSIG4, VWF, WARS1, WAS, WDR72, WFDC1, WIPF1, WLS, WNT5A, XAF1, XBP1, ZCCHC24, ZEB1, ZEB2, ZFP36, ZG16B, ZNF521
